Paper: PMC4055466
Source: Rummagene, which extracts columns of genes from supplementary tables. Genes are given as human symbols even where the study used another organism, and not in the table's order.

Column: v1.xml-Table_2-Gene
Genes (5): ACE, COL4A1, AGT, PRKAG2, RUNX1

Column: v1.xml-Table_3-Gene
Genes (10): TBC1D1, PLA2G4B, FAN1, SMURF1, NRG3, LRRN4, FKBP7, PROP1, GNAI2, THBD

Column: v1.xml-Table_4-Gene
Genes (14): VAX2, CDKAL1, FKBP7, RGS2, ALCAM, PROP1, STRN, COL4A1, SMURF1, TBC1D1, LRRN4, HCRTR2, DDN, GHSR
